Paper: PMC4012432
Source: Rummagene, which extracts columns of genes from supplementary tables. Genes are given as human symbols even where the study used another organism, and not in the table's order.

Column: NIHMS561760-supplement-4.xls-Read_Me-Supplmentary_Table_4_Low_Glucose_Import_Gene_Signature_Data
Caption: with this expression signature and obtained five of them (Extended Data Fig. 5 and **Supplementary Table 4**)
Genes (36): ENO1, ALDOB, SLC2A3, PKLR, SLC2A9, HK2, SLC2A12, PGAM2, HK3, SLC2A10, TPI1, PFKM, PGAM5, PKM, SLC2A8, PGK1, PFKP, HK1, ALDOA, SLC2A1, GAPDH, SLC2A4, PFKL, GAPDHS, GPI, PGK2, GCK, ENO3, SLC2A5, ALDOC, SLC2A6, SLC2A2, ENO2, SLC2A13, SLC2A11, BPGM
